Paper: PMC11476631
Gene lists read by software from the paper's tables and supplementary files (Rummagene). Names were converted to human gene symbols, whatever the organism studied; row order is not kept.

Column: jcm-13-05697.nxml-Table_3-Acronym
Genes (27): BCAN CD38 CD63 CLEC1B DSG3 EPHB6 EREG FKBP5 HMOX2 IFI30 KYNU MANF MSR1 NAA10 NCAN NMNAT1 NPM1 PTPN1 RBKS RGMA SCARA5 SMOC2 SMPD1 SRP14 TBCB TNFRSF12A WWP2
